Paper: PMC8546112
Gene lists read by software from the paper's tables and supplementary files (Rummagene). Names were converted to human gene symbols, whatever the organism studied; row order is not kept.

Column: DataSheet1.docx-0-Gene
Caption: Click here for additional data file
Genes (8): ARMCX3, B2M, GAPDH, IL6, NHERF1, PLD3, PTPRJ, VPS26A

Column: fphar-12-679388.nxml--Unnamed_0
Caption: be co-regulated following TGFβ1 exposure, and senicapoc was active in two of these factors (**Table 1**)  Factor analysis of TGFβ1-dependent human lung fibrogenesis, and the effects of drug interventionsGenesTGFBR1SMAD4SMAD7TIMP2PLAUSNAI1TGFBR2ITGB1ITGA1THBS1TIMP1ITGB3THBS2CXCR4LOXACTA2CAV1COL1A2CTGFENGCCL2ITGB5CCL11TIMP3TIMP4SERPINE1
Genes (26): ACTA2, CAV1, CCL11, CCL2, CCN2, COL1A2, CXCR4, ENG, ITGA1, ITGB1, ITGB3, ITGB5, LOX, PLAU, SERPINE1, SMAD4, SMAD7, SNAI1, TGFBR1, TGFBR2, THBS1, THBS2, TIMP1, TIMP2, TIMP3, TIMP4
